Paper: PMC9886283 (part 136 of 238)
Gene lists read by software from the paper's tables and supplementary files (Rummagene). Names were converted to human gene symbols, whatever the organism studied; row order is not kept.

Column: Table1.XLSX-target_module_dn_symbol-Unnamed_92
Caption: Click here for additional data file
Genes (2436): A2M AAR2 AARS1 AATF ABAT ABCA1 ABCC6 ABCF3 ABI1 ACACA ACAD10 ACADM ACADVL ACAT1 ACBD3 ACD ACE ACKR3 ACOT11 ACP1 ACP5 ACTB ACTN3 ACTN4 ACVR1 ACVR2A ADA ADAM8 ADAMTS6 ADAP2 ADARB1 ADCY3 ADCY6 ADCY9 ADD2 ADGRE5 ADGRL2 ADI1 ADK ADM ADORA2B ADRA2C ADTRP AFDN AFG2B AFG3L2 AGGF1 AGO1 AGO4 AGPAT1 AGPAT4 AGT AGTPBP1 AHDC1 AHI1 AHNAK AHSA1 AIDA AIMP1 AIMP2 AJAP1 AKIP1 AKIRIN1 AKR7A2 AKR7A3 AKTIP ALCAM ALDH3A1 ALDH4A1 ALDH7A1 ALDH9A1 ALG5 ALG8 ALOX12 ALOXE3 ALPK3 AMD1 AMFR AMPD3 ANAPC1 ANAPC10 ANAPC15 ANGEL2 ANGPT2 ANGPTL2 ANKRD10 ANKRD26 ANKRD49 ANKRD6 ANKZF1 ANO2 ANO3 ANP32B ANP32E ANXA4 ANXA5 ANXA7 AOC2 AP3B1 APBB3 APEH APEX1 API5 APLNR APOL3 APPBP2 APPL1 APRT AQP1 ARF1 ARF3 ARF5 ARF6 ARFGAP3 ARFGEF2 ARFIP1 ARFIP2 ARG2 ARGLU1 ARHGAP1 ARHGAP19 ARHGDIG ARHGEF10 ARHGEF3 ARHGEF5 ARHGEF9 ARL1 ARL4C ARL6IP5 ARMC7 ARMC8 ARMC9 ARMCX6 ARNT2 ARPC1B ARPC4 ARPC5 ARPC5L ARPP19 ARSA ARSB ART4 ASB1 ASCC3 ASF1A ASH2L ASNSD1 ASPHD1 ASPN ATF1 ATF5 ATF6B ATG12 ATG2B ATG4A ATG7 ATMIN ATOX1 ATP10A ATP11B ATP13A1 ATP1A1 ATP1A2 ATP1B1 ATP1B3 ATP2B1 ATP2C2 ATP5F1E ATP5MF ATP5MG ATP5PF ATP6AP1 ATP6AP2 ATP6V0B ATP6V0E1 ATP6V1D ATP7A ATPAF2 ATRAID ATRNL1 ATXN1 AURKA AURKB AUTS2 AVEN B3GAT1 B3GAT3 B4GALT4 BACH2 BAG2 BAG3 BAIAP3 BARD1 BARX2 BASP1 BAZ2B BBLN BBS9 BCAM BCL11B BCL2L11 BCL9 BDH2 BECN1 BEST1 BICDL1 BID BIN1 BIRC2 BIRC5 BLMH BLTP2 BLTP3B BNIP2 BNIP3 BNIP3L BOP1 BPNT2 BRCA1 BRD2 BRD3 BRIX1 BRPF1 BSN BTBD8 BTF3 BTG2 BTN3A2 BTN3A3 BUB1 BUB3 BUD23 BUD31 BZW1 C11orf58 C17orf75 C1QA C1QBP C1orf174 C1orf216 C2CD3 C2CD5 C2orf72 C3AR1 C6 C6orf47 CA14 CA4 CA5B CA6 CAAP1 CAB39 CAB39L CABIN1 CACNA1I CACNB3 CACNG2 CACTIN CAD CADM3 CALB2 CALCOCO1 CALD1 CALU CAMK1D CAMK2A CAMSAP2 CANT1 CAP1 CAPN11 CAPNS1 CAPZA2 CARD10 CARD9 CARF CARM1 CARTPT CASC3 CASP3 CASP7 CAST CBFB CBLB CBLC CBX5 CCDC177 CCDC186 CCDC22 CCDC28A CCL11 CCL18 CCL21 CCL5 CCN5 CCNA2 CCNB2 CCND1 CCNF CCNG1 CCNH CCNL2 CCNO CCNT1 CCP110 CCR4 CCT4 CCT5 CCT6A CCT7 CD151 CD300C CD36 CD3E CD40 CD44 CD46 CD5 CD55 CD81 CD93 CD99 CDA CDC123 CDC20 CDC25A CDC25B CDC27 CDC42 CDCA4 CDH15 CDH2 CDH6 CDH8 CDIP1 CDIPT CDK1 CDK2AP1 CDK5R2 CDK6 CDKL1 CDKL3 CDKN1B CDKN1C CDKN2C CDKN2D CDKN3 CDR2L CEBPA CELF1 CEMIP2 CENPA CENPF CEP15 CEP164 CEP68 CFAP46 CFAP74 CFI CGGBP1 CGREF1 CHAF1B CHCHD2 CHCHD3 CHERP CHFR CHIC2 CHL1 CHM CHMP1B CHMP3 CHMP4A CHMP6 CHMP7 CHPF CHST1 CHST11 CHST15 CHST3 CHST8 CIAPIN1 CIDEC CIRBP CISD1 CIT CKAP2 CKAP4 CKS1B CKS2 CLBA1 CLCA2 CLCA4 CLCN2 CLDN5 CLEC10A CLEC16A CLEC5A CLIC5 CLINT1 CLMN CLPB CLSTN1 CLSTN2 CLTC CLU CMPK1 CNIH1 CNNM1 CNOT3 CNOT7 CNP CNPY2 CNR2 CNTLN CNTN2 CNTRL COA3 COG2 COG4 COL13A1 COL1A2 COL9A2 COMMD3 COMMD4 COPE COPS3 COPS5 COPS6 COPZ2 COQ2 COQ3 CORT COTL1 COX10 COX15 COX6A1 COX6B1 COX7A1 COX7A2 COX7B COX8A CPNE1 CPNE3 CPSF1 CPSF4 CPSF6 CPT2 CRABP1 CRABP2 CREB3L1 CREBBP CRELD1 CREM CRHR1 CRISPLD2 CRK CROCC CRTAP CRTC1 CRYAB CSNK2A2 CSRP1 CST3 CSTF1 CTDNEP1 CTDSP2 CTH CTNNBIP1 CTNND1 CTPS1 CTSB CTSC CTSD CTSF CTSL CUEDC2 CUL2 CUL4B CUTC CWC25 CWH43 CXCL10 CXCL8 CYC1 CYCS CYFIP1 CYFIP2 CYP7B1 CYTH4 DAAM2 DAG1 DAPP1 DBF4 DBN1 DCAF10 DCAF16 DCAF6 DCK DCLK2 DCLRE1A DCP1A DCP2 DCPH1 DCPS DCTD DCTN2 DCTN5 DCUN1D2 DCXR DDAH1 DDIT3 DDIT4 DDOST DDX10 DDX39A DDX5 DDX50 DDX54 DEAF1 DECR1 DEFB1 DEK DELE1 DENND1B DENND4A DENND4C DENND5A DENR DERA DES DFFA DGAT1 DGKA DGKQ DGUOK DHCR7 DHRS12 DHX15 DHX40 DHX8 DIAPH1 DIAPH2 DIO1 DIPK1A DKK1 DKK2 DLD DLEC1 DLGAP5 DLK2 DLL3 DMPK DNAH17 DNAJA1 DNAJA3 DNAJB1 DNAJB2 DNAJB5 DNAJB9 DNAJC1 DNAJC11 DNAJC22 DNAJC24 DNAJC8 DNAJC9 DNM1L DNMBP DNMT3A DNMT3B DOCK3 DOCK4 DOCK5 DOCK9 DOK2 DONSON DPH2 DPM2 DPP3 DPP4 DPT DPY19L1 DPYSL2 DRAP1 DRC4 DSCC1 DTX3 DTX4 DUS1L DUSP14 DUSP3 DUT DVL3 DYNC1LI1 DYNC2H1 DYNC2I1 DYNLL1 DYNLRB1 DYNLT1 DYRK1B DYSF E2F2 E2F8 EBAG9 EBP ECH1 ECHDC3 ECI2 ECPAS ECT2 EDC4 EDF1 EDN1 EDN3 EED EEF1A1 EEF1B2 EFCAB14 EFEMP1 EFR3A EFR3B EGR3 EHBP1 EHBP1L1 EHF EIF1 EIF3E EIF3K EIF4A3 EIF4EBP1 EIF5 EIF5A2 ELAC2 ELAVL1 ELF1 ELF3 ELK1 ELOC ELOVL1 ELOVL4 ELOVL5 ELOVL6 EMC6 ENDOU ENOSF1 ENOX1 ENPP2 ENTPD4 ENTPD7 ENTR1 ENTREP2 EPB41L1 EPB41L2 EPHA2 EPHA5 EPHB1 EPHB2 EPM2A EPPK1 EPRS1 ERAP1 ERBB2 ERBB4 ERN1 ERO1A ESD ESRRG ETF1 ETFB ETV4 ETV6 EVC EXO1 EXOC2 EXOSC7 EXPH5 EXTL3 EYA4 EZH2 EZR F2RL1 FABP5 FAF1 FAM117A FAM120A FAM162A FAM174C FAM216A FAM3A FAM53C FANCC FANCI FAS FASTKD1 FASTKD5 FAT1 FAT2 FAU FBLN2 FBXL18 FBXL2 FBXO21 FBXO5 FBXO7 FBXW2 FDFT1 FDPS FDX1 FGD1 FGD2 FGD6 FGF12 FH FIBP FJX1 FKBP10 FKBP14 FKBP1A FKBP2 FKBP3 FKBP4 FKBP9 FKRP FLAD1 FLCN FLNB FLOT2 FMR1 FN3KRP FNBP1 FNTA FOSL1 FOXA2 FOXC2 FOXD2 FOXI1 FOXP3 FOXRED2 FPGT FRAT2 FRMD4B FRMPD1 FSTL1 FSTL3 FTL FTSJ1 FUS FUZ FXN FXYD6 FYN FZD1 FZD5 G0S2 G3BP1 GAA GABPB1 GABRA5 GABRB1 GAL3ST4 GALK1 GALNT10 GALNT11 GAREM1 GART GAS2L1 GATM GBE1 GCH1 GCK GCKR GCLM GCN1 GDI2 GDPD2 GEMIN2 GEMIN4 GFAP GFI1 GFPT1 GFPT2 GFUS GGCT GGPS1 GID4 GIN1 GINS1 GINS2 GIPC1 GK GLB1 GLOD4 GLRX3 GLT8D2 GMCL1 GMDS GMPPA GMPR GNA11 GNA13 GNAI3 GNAS GNAZ GNB2 GNE GNG13 GNG5 GNL3 GNPDA1 GNPTAB GNRH1 GOLGA2 GOLM1 GOSR1 GOSR2 GOT1 GPATCH2L GPATCH3 GPI GPLD1 GPR107 GPR176 GPR63 GPR85 GPRASP3 GPRIN2 GPX2 GRAMD1C GRAP GRAP2 GRB10 GRB7 GREM1 GRIK1 GRIK4 GRM5 GRN GRPEL1 GRTP1 GSTK1 GSTP1 GSTZ1 GTF2A2 GTF2E1 GTF2E2 GTF3A GTPBP3 GTPBP8 GULP1 GYG1 GYS2 GZMH GZMM H1-2 H2AC18 H2AX H2AZ1 H2BC11 H2BC12 H2BC21 HAND2 HARS2 HAS1 HAUS3 HAUS4 HAX1 HBP1 HCK HCN2 HDAC1 HDAC5 HDDC2 HDHD5 HEATR1 HEATR6 HECTD3 HEG1 HES2 HFE HIBCH HIF3A HIGD1B HIGD2A HILPDA HINFP HIPK3 HIRIP3 HJURP HK2 HLA-DPB1 HLA-DQA1 HLCS HLTF HMG20B HMGA2 HMGB1 HMGB2 HMGB3 HMGCR HMGCS1 HMMR HMOX2 HNRNPA1 HNRNPA2B1 HNRNPD HNRNPF HNRNPR HNRNPU HNRNPUL1 HOXB5 HOXB7 HOXD10 HOXD9 HPCA HPCAL1 HPSE HRH3 HS1BP3 HS2ST1 HS3ST2 HSBP1 HSD17B11 HSD17B6 HSD17B7 HSDL2 HSF1 HSF2 HSP90AA1 HSPA1A HSPA1L HSPA4L HSPA8 HSPB1 HSPB6 HSPE1 HSPG2 HTRA2 IARS1 IARS2 ICAM3 ICMT IDH3G IDUA IER2 IER3 IFI35 IFNAR1 IFT140 IFT38 IFT81 IGF1R IGF2R IGFBP4 IGSF9B IK IKZF3 IL10RA IL12RB2 IL17RB IL36R IL6ST ILK IMP4 IMPA1 ING1 INPP1 INPP5B INPP5E INSR INTS1 INTS14 INTS5 IP6K2 IPCEF1 IPO7 IQGAP1 IRAK3 IRAK4 IRF1 IRF2 IRF7 IRF9 IRS2 ISOC1 ISYNA1 ITGA10 ITGAX ITGB1 ITGB1BP1 ITGB3BP ITGB5 ITGB6 ITPK1 ITPKC ITPR2 IZUMO4 JADE1 JADE3 JAK3 JCAD JHY JMJD6 JPT1 JUN KANK2 KANSL2 KARS1 KAT7 KAZALD1 KAZN KCNC1 KCNJ2 KCNJ3 KCNK10 KCNK15 KCNK3 KCNK5 KCNMA1 KCNQ1 KCNV1 KCTD13 KCTD17 KCTD2 KCTD9 KDELR1 KDELR2 KDM2A KDM3A KDM4B KDM6A KDM6B KDR KDSR KEAP1 KHDRBS1 KIF15 KIF16B KIF20A KIF2C KIF4A KLC2 KLF11 KLF13 KLF3 KLF4 KLHDC2 KLHL18 KLHL20 KLHL24 KLHL7 KLK1 KMO KPNA1 KPNA2 KPNB1 KRR1 KRT10 KRT18 KRT7 KRT76 KRT8 KTN1 KXD1 L3MBTL1 LAMA2 LAMB1 LAMB2 LAMB4 LAMC2 LARS1 LATS1 LAX1 LBH LBR LCK LCP1 LDHB LETMD1 LHX2 LIFR LIG1 LILRB5 LIMA1 LIMD2 LIMS1 LIMS2 LITAF LMAN2 LMNB2 LMOD1 LMTK1 LMTK2 LONP1 LPAR3 LPGAT1 LRFN3 LRP10 LRP2 LRP3 LRP5 LRPAP1 LRRC17 LRRC40 LRRC49 LRRC59 LRRN2 LSM14A LSM3 LSM4 LSM5 LSM6 LSM7 LSM8 LTB LTBP3 LUZP2 LY6G6C LY6H LY9 LYPLA1 MACF1 MACIR MAD2L1 MAEA MAGED1 MAGEH1 MAGOH MAGOHB MAK MAK16 MANBA MAP1B MAP2 MAP2K5 MAP3K13 MAP3K4 MAP3K6 MAP3K7CL MAP4K4 MAP6D1 MAP7D1 MAPK6 MAPK7 MAPK8IP2 MAPK9 MAPRE2 MAPRE3 MARCKSL1 MAST1 MAST2 MAT2A MAT2B MATCAP2 MATN1 MBNL1 MBOAT7 MBTD1 MBTPS2 MCM10 MCM3 MCM5 MCM6 MCM7 MCTP2 ME1 MED1 MED20 MED27 MED4 MEPCE MERTK MEST METAP2 METTL17 METTL25B METTL2B METTL5 METTL9 MEX3D MFAP3 MFAP3L MFSD1 MGAT2 MGAT3 MGMT MIA2 MICU1 MIER2 MIF MINDY1 MINK1 MIS18A MKI67 MKNK1 MKRN2 MKS1 MLEC MLLT11 MLST8 MMADHC MMP12 MMP15 MMP2 MMP27 MNAT1 MOB1A MOB3B MOCS1 MORC3 MORF4L2 MOSPD3 MPHOSPH6 MPP2 MPST MPZL1 MRFAP1L1 MRM3 MRNIP MRPL12 MRPL16 MRPL20 MRPL23 MRPL28 MRPL3 MRPL33 MRPL34 MRPL40 MRPL42 MRPL9 MRPS12 MRPS16 MRPS18B MRPS22 MRPS28 MRPS30 MRPS33 MRPS34 MRPS35 MRPS7 MRS2 MRTFB MRTO4 MS4A4A MSH6 MSR1 MSRA MT1E MT1M MT2A MT3 MTA1 MTAP MTERF3 MTFR1 MTG1 MTHFSD MTM1 MTMR3 MTRF1 MTRR MTSS2 MTX2 MUS81 MVP MXI1 MYBPH MYC MYCBP MYCN MYDGF MYF5 MYH14 MYO19 MYO1C MYO6 MYOC MZB1 MZT2A N4BP1 N4BP2L1 N4BP3 NAAA NAB2 NABP1 NAGLU NALF1 NAP1L1 NAP1L3 NAPG NAT9 NCAM2 NCAPG NCAPG2 NCAPH NCBP1 NCBP3 NCK2 NCOA3 NCOA6 NCOR2 NCS1 NDC1 NDEL1 NDOR1 NDUFA1 NDUFA6 NDUFB11 NDUFB2 NDUFB7 NDUFS6 NDUFS8 NEB NEBL NEIL3 NEK1 NEK11 NEK9 NELFA NELFB NENF NEO1 NEU3 NFIX NFKBIA NFYA NGF NGRN NHP2 NIT2 NKAPD1 NLE1 NLRX1 NME4 NNMT NNT NOC3L NOL11 NOL4 NOP14 NOP56 NOTCH1 NOTCH2 NOTCH4 NPAS3 NPM1 NPM3 NPR2 NPTX2 NPY NR0B2 NR2F2 NR2F6 NR4A3 NR6A1 NRBF2 NRDC NRDE2 NRIP1 NRIP2 NRN1 NRXN1 NSD2 NSDHL NSG1 NSL1 NT5DC2 NT5E NTAN1 NUCB2 NUCKS1 NUDCD3 NUDT1 NUDT13 NUDT4 NUP107 NUP37 NUP54 NUP62 NUP88 NUSAP1 NXF3 NXPE3 NXPH4 OCEL1 OCRL OGA OGDHL OGG1 OLA1 OPA1 OPTN OR10H3 OR12D2 OR12D3 ORAI2 ORAI3 ORC2 ORC5 ORMDL2 OSBPL2 OSGIN1 OTUD4 OXA1L OXLD1 OXSM OXSR1 OXTR P2RX7 P3H4 PACRG PAICS PAIP2B PAK3 PAOX PAPSS2 PARD3 PARK7 PARN PARP1 PARP11 PARP2 PARVA PATJ PATZ1 PAX3 PBK PCBD1 PCBP2 PCBP4 PCCB PCDH1 PCDH7 PCF11 PCIF1 PCK2 PCLAF PCMT1 PCNA PCP4 PCSK5 PCYT1B PDCD2 PDCD5 PDE1B PDE4A PDHA1 PDIA5 PDLIM3 PDLIM4 PDP1 PDS5A PDSS1 PDYN PEBP1 PECR PEG10 PEG3 PES1 PEX14 PEX19 PFAS PFKFB2 PFKP PFN1 PGAM1 PGBD5 PGD PGM5 PGRMC1 PHB1 PHC1 PHF10 PHF11 PHF20L1 PHF24 PHGDH PHKA2 PHKB PHLDA1 PI4K2A PIAS1 PIEZO1 PIGA PIGC PIGH PIGT PIGZ PIK3CA PIK3R4 PIM1 PIN1 PINK1 PIP4K2B PIPOX PIR PITPNA PITRM1 PKD1 PKD2 PKIG PKMYT1 PLA2G15 PLA2G4A PLA2G4C PLA2R1 PLAUR PLCG1 PLCG2 PLCH2 PLCL1 PLEKHA4 PLEKHA5 PLEKHA6 PLEKHG6 PLEKHH3 PLEKHM1 PLEKHM2 PLEKHO2 PLIN2 PLK4 PLLP PLOD2 PLPPR4 PLS1 PLSCR1 PLVAP PLXNB2 PMAIP1 PMM2 PMP2 PMPCB PMS1 PMVK PNOC PNP PNPO POGK POLD1 POLD2 POLE2 POLQ POLR2A POLR2B POLR2F POLR2G POLR2I POLR2L POLR3C POLR3K POMP POMT1 PON3 POP4 POP5 POP7 POU3F3 PPA1 PPA2 PPARG PPFIA2 PPFIA3 PPFIA4 PPIA PPIB PPIE PPIP5K2 PPOX PPP1CC PPP1R10 PPP1R11 PPP1R12B PPP1R16B PPP1R37 PPP1R3A PPP2CA PPP2R1A PPP2R2A PPP2R3C PPP2R5A PPP3CC PPP4R2 PPP6R3 PPT1 PRCC PRDM13 PRDX1 PRDX2 PRDX3 PRDX4 PREP PRF1 PRIM1 PRKCD PRKCI PRKCSH PRKCZ PRKD3 PRKN PRKX PRMT5 PRODH PRORP PROSER1 PROZ PRPF4 PRPSAP2 PRRC2C PRSS16 PRSS53 PRSS8 PRUNE2 PSG2 PSIP1 PSKH1 PSMA3 PSMA4 PSMA5 PSMA6 PSMB1 PSMB7 PSMB8 PSMC3IP PSMC4 PSMD12 PSMD3 PSMD4 PSMD8 PSMD9 PSME1 PSMG1 PSMG2 PSRC1 PTBP1 PTDSS1 PTER PTGDS PTGES3 PTH1R PTK2B PTK6 PTMS PTP4A1 PTP4A2 PTPN12 PTPN22 PTPN3 PTPRE PTPRF PTPRK PTPRM PTPRO PTTG1 PUF60 PUM2 PUS7L PXMP2 PXN PYCARD PYGB PYGL QTRT1 R3HCC1L RAB17 RAB22A RAB27A RAB29 RAB5A RAB9A RABGGTB RABIF RAC1 RAC2 RAC3 RACGAP1 RAD21 RAD51B RAD54L RAE1 RALY RAMP2 RAN RANBP1 RAP1GAP RAP1GAP2 RAP2A RAPGEF3 RAPGEF5 RAPSN RARRES1 RASAL1 RASIP1 RASL10A RASSF8 RB1 RB1CC1 RBBP7 RBFOX1 RBFOX2 RBM10 RBM14 RBM15B RBM23 RBM28 RBM34 RBM48 RBMS2 RBP4 RBX1 RCC1 RCHY1 RCN2 RCOR1 RDH11 RECQL5 REEP4 RESF1 RETREG3 RFC2 RFC3 RFC4 RFK RFTN1 RFXAP RGCC RGS1 RGS10 RGS11 RGS16 RGS3 RGS7 RGS9 RHCE RHEB RHOBTB3 RHOD RHOQ RIC3 RIPK1 RIT1 RMDN3 RMND1 RMND5B RNASE1 RNASEL RNF126 RNF128 RNF141 RNF19A RNF5 RNFT2 RNH1 RNMT RNPS1 ROCK2 ROGDI ROR2 RPA1 RPA3 RPAP2 RPH3AL RPIA RPL10 RPL12 RPL15 RPL23A RPL24 RPL26 RPL26L1 RPL28 RPL30 RPL31 RPL32 RPL35A RPL36 RPL36AL RPL37 RPL37A RPL38 RPL41 RPL6 RPL7 RPL7A RPLP0 RPLP1 RPN1 RPN2 RPP30 RPRD1A RPRD2 RPRM RPS12 RPS14 RPS15A RPS16 RPS19 RPS20 RPS23 RPS24 RPS27 RPS27A RPS29 RPS3 RPS4X RPS4Y1 RPS6 RPS6KA6 RPS6KB2 RPS7 RPS9 RPSA RRAGB RRAGC RRM1 RRM2 RRP1 RRP1B RSAD1 RSAD2 RSF1 RSL1D1 RSPH14 RSU1 RTF2 RTN2 RTRAF RUNX1T1 RUSC2 RUVBL1 RUVBL2 RXYLT1 S100A10 S100A12 S100A13 S100A8 S100A9 SAC3D1 SACM1L SACS SAE1 SAMD14 SAR1A SARAF SAV1 SBNO1 SBSPON SCAF8 SCAMP3 SCAMP5 SCAND1 SCARB1 SCG5 SCGB1D2 SCGN SCMH1 SCML1 SCML2 SCN1A SCN1B SCN3B SCN4A SCN8A SCRG1 SCRN1 SCRN3 SDHB SDHC SEC11A SEC13 SEC24C SEC31A SEC61A1 SEC61A2 SEC61G SECISBP2L SEH1L SEL1L SEL1L3 SELENOW SEMA3C SENP7 SERINC3 SERINC5 SERPING1 SERTAD3 SET SETD3 SETD5 SETDB1 SEZ6L2 SF3B2 SF3B4 SF3B5 SGCE SGCG SGSM2 SH2B2 SH2B3 SH2D2A SH2D3A SH3BGRL3 SH3BP2 SH3BP4 SH3GLB2 SHARPIN SHB SHFL SHLD2 SHMT1 SHMT2 SHOC2 SHQ1 SIDT1 SIGLEC7 SIGLEC8 SIGLEC9 SIRT1 SIRT2 SIRT4 SIRT6 SIVA1 SKIC3 SKIC8 SKP1 SLAMF1 SLC12A2 SLC12A7 SLC14A2 SLC16A10 SLC17A9 SLC1A1 SLC1A5 SLC1A6 SLC22A3 SLC22A4 SLC25A13 SLC25A16 SLC25A3 SLC25A37 SLC25A44 SLC25A6 SLC27A3 SLC28A3 SLC29A3 SLC2A1 SLC2A11 SLC30A1 SLC35A1 SLC35A3 SLC35A5 SLC35B1 SLC35F6 SLC37A4 SLC38A2 SLC38A7 SLC39A1 SLC39A4 SLC39A6 SLC47A1 SLC4A3 SLC4A7 SLC52A1 SLC5A6 SLC6A1 SLC6A12 SLC6A13 SLC7A1 SLC7A7 SLC9A7 SLC9D1 SLCO1A2 SLCO3A1 SLIRP SLK SLPI SLTM SMARCA2 SMARCD2 SMC4 SMCHD1 SMG5 SMNDC1 SMOX SMPD2 SMS SMYD3 SNAI1 SNAP25 SNAP29 SNAPC1 SNAPC4 SNAPC5 SNF8 SNPH SNRNP40 SNRNP70 SNRPA SNRPB SNRPD1 SNRPD2 SNRPD3 SNRPF SNRPG SNTA1 SNW1 SNX17 SNX4 SNX6 SOCS2 SORD SORL1 SOX17 SP140 SPAG5 SPAG9 SPARCL1 SPATA20 SPATA6 SPATS2L SPDL1 SPEG SPHK2 SPINT1 SPOCK3 SPON2 SPR SPRY1 SPRYD7 SPTAN1 SPTLC2 SQLE SQSTM1 SRCAP SRD5A1 SREBF1 SRGAP3 SRPK2 SRPX2 SRRT SRSF3 SRSF4 SRSF7 SS18L1 SS18L2 SSNA1 SSR1 SST ST14 ST3GAL2 ST7 STAMBP STARD3 STARD7 STAT2 STAT3 STK17B STK25 STK38 STK38L STK39 STK4 STMN1 STMN2 STMN3 STOML1 STOML2 STX10 STXBP2 STXBP5L SUB1 SUCLA2 SUCLG1 SUCLG2 SUGCT SULT4A1 SUMO1 SUPT4H1 SUPT5H SUPV3L1 SURF1 SUZ12 SYN1 SYNCRIP SYNDIG1 SYNGR2 SYNJ2 SYPL1 SYT1 SYT13 SZT2 TACC1 TACC3 TADA3 TAF12 TAF1A TAF6L TALDO1 TANK TAPBPL TARS1 TAS2R16 TASOR TBC1D22A TBPL1 TBX1 TBX19 TBXA2R TCERG1 TCF25 TCF3 TCF7L1 TCIRG1 TCL1A TCN2 TCP11L1 TDP1 TECR TEKT2 TERF1 TES TEX30 TFAM TFAP2A TFAP4 TFCP2 TFDP1 TFG TFPI TGFBR3 THBS1 THEMIS2 THNSL2 THOC1 THOC2 THOC5 THRAP3 TIA1 TIMCC TIMM13 TIMM17A TIMM8B TIMM9 TIMP2 TJP1 TKT TLE1 TLE3 TLK2 TLN2 TLR8 TM4SF1 TM4SF5 TMA16 TMBIM4 TMC6 TMCO1 TMEFF1 TMEM106C TMEM115 TMEM127 TMEM147 TMEM183A TMEM184B TMEM222 TMEM243 TMEM258 TMEM259 TMEM33 TMEM35A TMEM38B TMEM50A TMEM59L TMEM87A TMEM97 TMOD1 TMPO TMX1 TMX2 TMX4 TNFRSF12A TNFRSF1A TNFRSF1B TNFSF8 TNNI3 TNNI3K TNNT1 TNRC6B TNS2 TOLLIP TOMM22 TOMM34 TOMM70 TOP2A TOR3A TP53AIP1 TP53BP1 TP53BP2 TP63 TP73 TPGS2 TPI1 TPM1 TPR TRA2A TRA2B TRAF3IP3 TRAIP TRANK1 TRAPPC10 TRAPPC3 TRAPPC8 TRAPPC9 TREM2 TREX2 TRIAP1 TRIB1 TRIB3 TRIM13 TRIM23 TRIM28 TRIM3 TRIM32 TRIM33 TRIM46 TRIM9 TRIP13 TRMT112 TRMT13 TRNAU1AP TRO TROAP TSEN2 TSEN34 TSGA10 TSPAN13 TSPAN14 TSPAN3 TSPAN31 TSPAN7 TSPO TSPYL4 TSR1 TSR3 TTC17 TTC22 TTC27 TTC31 TTC33 TTK TUBB TUBB2B TUBB3 TUBB4B TUBB6 TUBGCP4 TUT4 TWF2 TXK TXLNA TXLNG TXN TXN2 TXNDC15 TXNDC9 TXNL4A TXNRD1 TYMS U2AF1 U2AF2 U2SURP UAP1 UBAP1 UBE2A UBE2C UBE2E1 UBE2I UBE2V2 UBE3C UBL4A UBR2 UBXN1 UBXN2B UFM1 UGDH UMPS UNC13A UNC5C UNG UPF1 UPF2 UQCC1 UQCR10 UQCRQ URB2 URI1 URM1 USB1 USH1C USP1 USP12 USP19 USP2 USP21 USP22 USP24 USP27X USP33 USP46 USP47 USP48 USP49 USP7 UVRAG VAMP4 VAMP7 VAPB VASP VAV1 VBP1 VDAC1 VDAC2 VEGFA VEGFC VEZF1 VGLL4 VIPR1 VLDLR VOPP1 VPS11 VPS26C VPS33A VPS35 VPS52 VPS72 VRK1 VSIG4 VWA8 WARS1 WARS2 WASHC3 WASHC4 WBP1L WDHD1 WDR1 WDR12 WDR13 WDR26 WDR4 WDR74 WDR82 WDR91 WHR1 WHRN WIPF1 WIPF2 WNT11 WNT7A WSB2 WT1 WTAP XBP1 XDH XPNPEP1 XPNPEP2 XPO1 XPO4 XRCC5 XRCC6 YARS2 YBX1 YBX3 YEATS2 YIPF1 YIPF2 YIPF3 YKT6 YLPM1 YME1L1 YRDC YTHDF2 YWHAE YWHAQ ZBED2 ZBTB17 ZBTB5 ZBTB6 ZC2HC1A ZC3H11A ZC3H12A ZC3H4 ZDHHC24 ZDHHC6 ZER1 ZFP36 ZFR2 ZFX ZFYVE21 ZFYVE26 ZKSCAN4 ZKSCAN8 ZMIZ2 ZMPSTE24 ZMYM4 ZNF117 ZNF135 ZNF140 ZNF174 ZNF202 ZNF222 ZNF227 ZNF235 ZNF248 ZNF250 ZNF266 ZNF273 ZNF276 ZNF280B ZNF280D ZNF318 ZNF324 ZNF331 ZNF334 ZNF354A ZNF430 ZNF440 ZNF444 ZNF446 ZNF484 ZNF550 ZNF606 ZNF672 ZNF750 ZNF75D ZNF768 ZNF839 ZNHIT3 ZNHIT6 ZSCAN9 ZWILCH
